Paper: PMC11470916
Source: Rummagene, which extracts columns of genes from supplementary tables. Genes are given as human symbols even where the study used another organism, and not in the table's order.

Column: 41598_2024_75305_MOESM1_ESM.docx-5-Gene_closest_gene
Genes (271): TMEM225B MGRN1 NCOA1 UBE2K BANP SLC45A3 MACF1 HDGFL2 CYP11B1 ACOT13 BMF EYA2 CTPS1 PINX1 ZNF787 HLA-C HNF4A TNKS2 SH3PXD2A MAB21L4 ARHGAP26 BMAL1 SLC17A3 LMAN2 NF1 ZC3HC1 OVOL1 EBF1 CCDC12 SLC22A24 SLC20A2 GCKR PGAP1 MCM9 SAAL1 BCL7C MBNL1 ADCY5 MAX RORA FBN2 CBX4 FSHB CCDC73 CFH TRH B3GNT2 CYP2C8 MIDEAS RYBP HPN AKR1C2 PDE4B ARHGEF40 QPCTL TET2 MZT1 ETS1 APOH ZNF652 LRRC36 FAM47E NFIA HSD3B1 IGF2BP2 STARD6 ARID5B ADNP TGFB2 PRKAG3 HMGA2 FGFRL1 TNFSF10 HNRNPK USP48 ABCA8 ZFTRAF1 RNF215 PPARGC1A DCAF12 EYA1 CYP7A1 SNRPD2 CYB5A RAD51B MED9 MLXIPL ZNF573 WDR11 CSRNP1 MECOM CHEK2 BORCS7 LCORL GLDC LRMDA SP4 ZNF608 PITX3 SDCBP PRMT2IP SLC22A3 TRIP6 INSR AKR1D1 CAMP DIP2B ADAR GRAMD1B CMIP ZMIZ1 CYP3A7-CYP3A51P FGF9 SERPINA1 SLCO1B1 HERC4 UTRN ZC3H7A SLC25A37 PAPPA ZNF446 CDCA2 AQR ZHX3 AKT1 ST3GAL5 IRF2BP1 BCL11B RAB24 NYNRIN FOXN2 FOXF2 WNT2B ERLIN1 MCM8 ASCL1 ZBTB10 CXCR4 SLC30A8 PIK3R1 VEGFA HORMAD2 UBQLN4 RGS19 ATP2B2 ST7L UBE2L3 VGLL2 ZNF799 SV2A GAB1 ZNF318 MSL2 ARL15 TBX19 ARID1B PRMT6 P2RY2 GSTA5 SLC67A1 PROX1 PDE8B CTNNB1 MAP2K7 ACOXL MC2R RXFP2 MYRF SBNO2 CYP19A1 PEPD EML4 FGFBP3 PRLR NR2F6 MSH6 C2CD2 ZNF644 RGS6 DLGAP1 ONECUT2 THRB UGT2B7 TMEM150B RUVBL2 S1PR1 PKN3 BNC2 EVI5 THADA PXMP4 LHFPL2 SERTAD2 COBLL1 SLC16A9 ZNF703 CBLB IVD MMP24 SNX10 TGDS CLOCK PPARG GDF6 NCOR2 MAFB NISCH CPS1 MINAR1 PDGFC CUX2 PNPLA3 CYP11B2 EMILIN2 OPTC MRAS TMEM176B SUSD1 MB ACTG1 BCL2L11 GSTA1 TXN BICRA PLAGL1 TRIM5 TEX264 AOPEP AKR1C4 NINJ2 STARD13 SERPINA2 STON1-GTF2A1L TYK2 WDR72 SLC6A6 LEF1 TFEB OSGIN1 ADCY9 VGLL3 FCGRT BRWD1 DNM3 UGT2B15 MAU2 SOAT1 CACNA2D1 CHLSN FAM76B UTS2 HGFAC RXRA MARK4 SPMIP2 FMO3 PLEKHM3 JPT1 NFE2L2 LIN9 SHBG IRF2BP2 RNF19A PPARA UGT1A8 SMOX USP34 CDC16 PTRHD1 LAPTM5 AUTS2
